Paper: PMC5687707
Gene lists read by software from the paper's tables and supplementary files (Rummagene). Names were converted to human gene symbols, whatever the organism studied; row order is not kept.

Column: pone.0187735.s005.xlsx-S2_Table-Unnamed_2
Caption: Gene IDs for Pietrain cluster 34 in lung DCs.(XLSX)  Click here for additional data file
Genes (633): ACIN1, RANBP1, PSMB4, FKBP9, GAA, MYO9B, RAB7A, ADAMTS4, PHB1, PHB2, ROBO1, SLC38A10, SCAMP2, GLMP, PLS3, SH3GL1, PAPSS2, ALDH3A2, API5, PPFIA1, EFTUD2, FLRT3, IRF2BPL, PCOLCE, METAP2, H1-0, IL27RA, CCM2, MYO1E, RBMS1, SRSF3, RANBP2, SLC39A1, BCAP31, GTPBP2, COPS3, EIF4E, SLC39A6, FNBP4, LAMTOR1, EIF3I, SNX9, DDB1, LRPAP1, NAB2, TKT, TPM3, GPC1, FJX1, ILF2, GHITM, RER1, ERGIC1, UBQLN1, PSMC2, HAPSTR1, SGPL1, SLC25A5, CCT4, TP53BP2, TUFM, PARP8, FXYD5, INPPL1, RHOQ, NCLN, NSUN2, ZFAND5, TM9SF3, ZSWIM8, HUWE1, STAT6, WASF2, CORO1C, P3H2, NOCT, R3HDM2, RAB1A, PDAP1, DBNL, PCBP1, PSMA7, MAT2A, SLC38A5, MYO1D, LONP1, OGA, PRPF19, PDLIM5, YBX3, PDLIM1, IDH2, CDC37, CYP26B1, TGFB2, PHC1, DUSP5, DCTN1, FNIP1, FURIN, RBBP6, ADAMTS1, PKDCC, POLR1C, ARF6, TPP1, PHGDH, RBBP4, PRELID1, ATP6AP2, POLR3D, CSNK2A2, TMOD1, IDH3G, PLBD2, ATP5MC3, GYS1, HNRNPA1L2, UBXN1, MRPL28, IPO7, COL18A1, EPAS1, ATXN2L, LAMB3, DHX15, FLOT1, SLC39A7, FCGRT, PSMD3, PDIA4, ENC1, FILIP1L, HNRNPUL1, CAV1, OGT, IFITM3, CASP10, RAB3GAP2, CXCL2, COX6A1, MACROH2A1, ATP5MC2, WDR82, PTPA, PYGL, BAZ1A, SSRP1, CKAP4, FBLN2, TFG, SELENOF, TBX3, SSR3, MBOAT7, SDF4, H1-10, MLF2, CCNG1, TJP2, HSPB6, SRSF5, EGLN3, MORF4L1, MTREX, NGF, DES, VPS28, PRPF8, IGF2R, ESYT2, PTGS1, WFDC1, NF1, TMEM248, CCNL1, DRAP1, EMILIN1, FZD7, CHD4, UBE2Z, CSNK1D, NOLC1, TIMP3, TGIF1, TSPAN3, CLTC, GBA1, SPINT2, RAB2A, DDR1, CRIM1, TMED9, HSF2, ALDOC, MARCHF3, KIF5B, DNAJB6, DEGS1, YARS1, YWHAH, SEC63, PEDS1, CATIP, S100A12, UQCRC1, MEX3C, EPB41L2, FXR1, ERGIC3, MOV10, NT5DC2, WIPI2, HMGB1, H3-3A, STT3A, RPN2, YWHAG, EIF3E, SCPEP1, PROCR, RBM5, NDUFB9, CNOT1, TMEM65, PRRC2A, LRRN4CL, C11orf24, SF3A1, CLPTM1, REXO2, CSE1L, COPB2, RPLP0, OTUD5, HSPA4, COX5B, TOB1, KIF1C, YWHAB, RGS4, KRT18, TMEM198, ISLR, ZNF281, EMG1, TTYH1, SEC24C, MED15, SLC20A2, PSMC3, VDAC3, MED10, H2BC21, PRDX4, DDOST, EPRS1, TM4SF1, BIRC3, PELO, PIP5K1A, CNDP2, KLF10, MT3, OAS2, GRK5, XPO6, EFEMP2, SOD2, SELENOS, PRUNE1, JUP, MICAL1, IL1B, SCARB2, TACSTD2, NPTN, PACSIN2, MFSD12, UGP2, SMAP2, ANKRD12, UBAP2L, TMEM59L, TRPC4AP, TMEM132A, NIBAN2, DHRS1, CPSF1, HNRNPDL, FKBP2, STIP1, RAB11A, ARPC4, EIF5B, SAFB2, SCARA3, PUM1, TRAF3IP2, ABCC3, NXF1, WDHD1, RASSF1, IFRD1, BANF1, LTBP3, VAPB, ATP6V0D1, RAB5C, CORO1B, CDA, SUPT5H, TMEM214, TSPAN14, PARP3, SEC61A1, COPA, THOC6, IER2, ASNS, ETF1, ATP5F1D, G6PD, PPP2CB, DAPK3, EIF3H, PARK7, ARL4C, AXL, USP7, GREM1, CYB5R3, PORCN, CXCL16, CDV3, KLHL22, OPTN, RPL22, CTSF, PES1, ADNP, NOTCH2, SND1, PPM1G, POLR2B, CAPZB, WDR26, CCL20, XPO5, TRAFD1, ELK3, APOE, BNIP3L, ARCN1, FARP1, HSPB1, CREB3L1, CAPN1, GABRP, CCT2, PSAT1, ADAM8, DENND2B, DDX39B, IL18BP, CRLF1, DNAJA1, SEC31A, FADS2, TAX1BP3, P4HA3, TALDO1, YIPF3, CCT8, CCT3, PLEKHM2, ABL1, PLOD2, TMEM131, ECHS1, RAP1B, REEP5, ARG2, KDELR1, SHC1, MANF, GPX1, RGS2, MAGED1, ARPC1B, TXNDC8, LUM, ATP13A3, NFKB2, SERBP1, SNX18, GAS1, PEX12, PTP4A1, POLR2G, SRSF6, PRDX2, DSE, TMEM63B, KBTBD2, EIF3K, S100A10, PSMD13, MRPL17, RALY, HNRNPA3, NUP50, DGCR2, DYNC1I2, TRIO, ARID5B, CALM3, BTF3, ACO2, IGFBP4, NR2C2, PAK1, LRRK1, GALNT1, STT3B, NPEPPS, CERS2, ID1, PRKCSH, STAT5A, SRSF11, DYNLL1, RCAN1, DDX21, COPG1, ACTR1A, BZW1, ARAP1, PXDC1, RRAGC, P3H1, SSR1, RNPS1, PPP1CB, PSMB7, LMAN2, XPC, SH3GLB1, GPRC5B, RALA, BCAR1, RRAS, JARID2, MESD, MORF4L2, LIMS1, TLNRD1, ARL8B, CCDC80, COLGALT1, HADHA, AP2A1, CALCOCO2, SAFB, NFKBIB, EP300, BTG2, VLDLR, DDX17, GLS, HMGN2, SFRP1, ZFP36L2, TMEM127, MARCHF6, ODF2, ARPC1A, MT1A, ABHD2, LRRC32, SEC23B, CTTN, PSMC5, CDC42BPB, PLPP1, DLST, ATP2A2, S100A11, NUCLEOLIN, ATP6V1E1, MMP19, TXNDC5, KIF1B, LDB1, GABARAPL1, IGSF8, CDC42EP3, TPR, GEM, PFKFB3, ANXA11, GUSB, VSTM4, RBMX, PSME1, BTBD2, IPO5, EIF4EBP1, BCR, HYOU1, PGRMC1, ATXN2, STK25, NXN, SELENOM, HMGA1, YKT6, RELA, NRBP1, SOD1, KTN1, GLUD1, MAP1LC3B, PLP2, ADGRA2, NAP1L4, RUNX1, IGFBP6, CHMP2B, HK2, MED23, ATP5PB, AKAP12, KIAA2013, SERTAD1, TIPARP, SF3B2, TRAM1, ABHD17A, NFKBIA, PRRC2B, TCP1, PSMD1, HM13, EIF3G, PPP6R1, FNDC3B, COMT, BAG6, GDI1, PLEKHO1, ETS1, FHL2, KDM5C, HDAC5, CCT7, SNU13, NDEL1, RBM39, IMPDH2, PPP1R15B, MAP7D1, ITPR3, NAP1L1, C3, SNRNP200, TNPO3, ERO1A, BCLAF1, ADM, KPNB1, SUMO2, GPAT4, CHP1, RND1, FOSL1, CEBPD, IER5, WAC, TMEM59, RAD21, CDC42, CHMP4B, NPC1, EMC6, DARS1, NDUFS2, PLIN2, PICALM, KMT2E, MEX3D, SLC3A2, ANO6, CAPRIN1, PFKP, CCND1, DDIT4, HECTD1, NID2, MGMT, PMEPA1, LTBP1, PPP1CA, SEC13, TMEM259, PGD, ELL2, NID1, IL1A, CTSZ, DST, SERINC3, SLC4A2, NCKAP1, ADGRE5, EIF4A3, M6PR, B3GNT2, NANS, ADAMTS2, ARHGAP21, PSMC1, CHID1, KDM3A, CCL5, PAFAH1B1, ZDHHC5, MRFAP1, HSPD1, PIAS1, ESYT1, SLC6A8, SBF1

Column: pone.0187735.s004.xlsx-S1_Table-Unnamed_2
Caption: Gene IDs for Duroc cluster 32 in lung DCs.(XLSX)  Click here for additional data file
Genes (400): MRFAP1, SLC20A2, ATP5MC3, ATP5F1D, PFKL, CCND1, MARCHF6, MYOF, WDR26, S100A10, H1-0, PSMD1, GNB2, PROCR, TSPAN3, CDC42, CSRP1, TOB1, NUCLEOLIN, ABHD2, PARK7, HNRNPA1L2, HNRNPDL, GHITM, GNG10, ACO2, RBM39, EIF3K, LAMA4, CAV1, SFRP1, RBBP4, PICALM, DCTN1, GNS, CLPTM1, IFRD1, MARCO, MYO1C, DBNL, SHC1, UBE2L6, SOD2, AHR, ANGPTL2, FBLN5, PEDS1, MMP7, RAP1B, PPP1R15A, HSF2, PDAP1, PRUNE1, DDX39B, NID2, MFSD12, TALDO1, PFKFB3, TINAGL1, CYC1, SNRNP200, HMGB1, GDI1, HAPSTR1, NIBAN2, CTSA, DNAJA1, PHC1, COX7A2, PLIN2, AKAP12, CCT2, KLF10, CHMP4B, GLUD1, DSTN, RTN4, ARPC4, NCKAP1, XPO6, CPSF6, S100A8, SDCBP, EHD2, NR2C2, MRC2, P4HA1, TAX1BP3, BCAR1, PRRC2C, UBQLN1, YBX3, MRPL17, RER1, CAPZB, PPP2CB, KPNB1, CDV3, IVNS1ABP, PSMC2, S100A2, TFPI2, POLR2B, CHD3, SLC39A7, STT3B, H1-10, RBBP6, SSR2, SCARB2, FKBP9, TCP1, PLEKHO1, MMD, TPM3, GAS1, RAB7A, CATIP, TNFAIP3, BMP1, TRPC4AP, ENG, NAP1L4, HSPD1, KIF1B, SPACA4, PTK7, PSMD13, AP2A1, RPL22, SEC13, ADM, GALK2, IPO5, SLC38A10, YWHAG, MORF4L1, SUPT5H, COPS3, EIF3I, ATF3, SMTN, PSMB7, MVP, CNN1, NADSYN1, POLR1C, ATP5MC2, PGM1, B3GNT2, PAFAH1B1, NUCB1, SACK1E, EEF1D, PRDX2, DSE, MANF, CLDN4, TIPARP, SNX9, CCT7, PAPSS2, DDB1, CD53, FBLN2, HSPA4, PSMC5, HMGA1, IGFBP3, FBN1, COPA, DYNLL1, PPIB, PHLDA1, SH3GLB1, TXNIP, CLSTN1, FBLN1, PHB1, IPO7, IFIT1, KRT8, NDRG1, MED16, PRRC2A, JUNB, RNPS1, RCN1, DEGS1, IER2, SDF2, SMAP2, SUPT6H, YWHAH, COPG1, ZFAND2A, KLF6, SMOX, ATP13A3, IQGAP1, CXCL16, ATP6AP2, SNU13, GABARAPL1, CHD4, LRPAP1, IL1B, ELK3, METAP2, TXNDC5, PGRMC1, PRELID1, BANF1, KIF5B, IGF2R, ATP6V1F, SUMO2, ILK, PPBP, ACTR1A, UBAP2L, PTTG1IP, ESYT1, NDUFS2, ZYX, NRBP1, ATP6V1E1, ARL8B, SRSF6, NARS1, ARCN1, M6PR, SLC16A3, PRDX3, CCT4, PEA15, RABAC1, TBX3, TMED9, GPX1, ADAM9, PRPF8, CYCS, TPR, REEP5, ARPC1A, PSMB4, CD47, SRRM2, HSPB1, ERGIC1, LEPROT, SULT2B1, RAB5C, PLEKHM2, DDOST, WFDC1, MAP1LC3B, SERTAD1, SLC25A5, SF3B1, CAPRIN1, GANAB, ADAMTS1, ADAMTS2, EIF3H, ALDH3A2, PNP, PLAT, SEC61A1, PCBP1, UAP1, LOX, ILF2, CXCL2, KIAA2013, R3HDM2, SRSF3, LCP1, G6PD, CYB5R3, PPP1CA, ATP2A2, LRRC59, FHL2, MORF4L2, PRKCSH, SERBP1, RSAD2, DHX15, XPO5, ETF1, SOD1, CEBPD, ZDHHC13, JUP, LTBP2, NPEPPS, TXNDC8, MLF2, HNRNPA3, SCPEP1, SDF4, PSMC3, ZSWIM8, SRSF5, S100A11, CSE1L, CNDP2, MYL12A, TMEM65, FURIN, PTP4A1, SCD, PSMC1, TNIP1, API5, NAP1L1, TIMP2, MX1, SSR1, RAB2A, COL17A1, BTF3, REXO2, ARPC1B, BZW1, ATP5PB, C1QC, SRSF11, PPP1CB, CERS2, SDC2, FXYD5, UBE2Z, CLTC, ARG1, KLHL22, ABL1, IFITM3, EMC6, INHBC, DGCR2, LTBP1, EIF1AX, PLS3, HM13, CXCR4, CDH11, TMEM259, EZR, ZFAND5, FADS2, FCGRT, PTPA, STT3A, EPAS1, DDX21, COPB2, MBNL1, MAGED1, NANS, TCF25, VLDLR, SRXN1, GUSB, S100A12, EIF4A3, CRLF1, SELENOF, ICAM1, EIF4E, SF3B2, COX5B, BCAP31, CRIM1, COX6A1, PLBD2, HSPG2, FKBP2, TMEM59L, CSNK1D, CCT8, GLS, TFRC, H2BC21, ZAN, CDC37, DRAP1, PIP5K1A, CITED2, POLR2G, SAFB, EFEMP2, YWHAB, STAT5A, YKT6, SERINC3, EFTUD2, PLK2

Column: pone.0187735.s006.docx-0-Gene_ID
Caption: Duroc cluster 32 (six occurrences) had the highest pathway frequencies (Tables 1 and 2, **S3**)  Differently expressed genes for Duroc cluster 32 in lung DCs.(DOCX)  Click here for additional data file
Genes (14): IFIT3, IER2, ARG1, SULT2B1, IL1B, SRSF6, CEBPD, KCTD11, SPACA4, SRSF5, ZFAND2A, SACK1E, NTN5, HAS2

Column: pone.0187735.s007.docx-0-Gene_ID
Caption: (p ≤ 0.05, FDR ≤ 10%). Two genes were up-regulated, and 12 were down-regulated (**S4 Table**)  Differently expressed genes for Pietrain cluster 34 in lung DCs.(DOCX)  Click here for additional data file
Genes (14): CXCL2, MT1A, RND1, NRG1, MT3, RGS2, CDA, IL1A, TGFB2, P3H2, S100A12, BTG2, IL1B, CCL20
